Paper: PMC9419157
Gene lists read by software from the paper's tables and supplementary files (Rummagene). Names were converted to human gene symbols, whatever the organism studied; row order is not kept.

Column: PHY2-10-e15403-s001.docx-1-; PHY2-10-e15403-s001.docx-2-
Caption: used for real‐time PCR experiments to measure the amount of NOTCH1, NOTCH2, NOTCH3, NOTCH4, HE**S1**  Table S1  Click here for additional data file
Genes (12): CCL26, DLL4, HES1, HEY1, HEY2, IL5, NOTCH1, NOTCH2, NOTCH3, NOTCH4, SAA2, SCGB1A1
